Paper: PMC13619942
Gene lists read by software from the paper's tables and supplementary files (Rummagene). Names were converted to human gene symbols, whatever the organism studied; row order is not kept.

Column: DataSheet1.docx-4-Gene_A
Genes (10): PALB2, RAD50, ABRAXAS1, BABAM1, BARD1, RBBP8, BRCA1, MRE11, TOPBP1, BRIP1

Column: DataSheet1.docx-4-Gene_B
Genes (10): MRE11, BRCA1, ABRAXAS1, BABAM1, UIMC1, RAD50, BARD1, PALB2, TOPBP1, RBBP8

Column: DataSheet1.docx-5-Gene
Genes (11): BRCA1, PALB2, BRIP1, RBBP8, ABRAXAS1, UIMC1, BABAM1, MRE11, RAD50, TOPBP1, BARD1

Column: DataSheet1.docx-6-Partner
Genes (20): UBE2D3, ACACA, BRCA2, H2AC4, RBBP8, RAD51, TP53, BRIP1, UIMC1, ABRAXAS1, BARD1, RAD50, PALB2, NBN, ATM, ESR1, UBE2D1, POLR2A, MRE11, H2AX
